Gene lists read by software from the paper's tables and supplementary files (Rummagene). Names were converted to human gene symbols, whatever the organism studied; row order is not kept.

Genes (524): ABAT, ABCA1, ABCD2, ABCG4, ABLIM2, ACBD7, ACHE, ACSF2, ACTA2, ACTN3, ADAM11, ADAM19, ADAM8, ADAMTS6, ADAMTS7, ADCY5, ADGRA2, ADGRB2, ADGRB3, ADGRE1, ADRA2C, ADSS1, AGAP2, AIF1L, ALDH1L1, ALKBH7, AMN1, ANKRD20A1, ANKRD34A, AOX1, APOBEC3B, APOBEC3C, AQP3, ARAP3, ARG2, ARHGEF25, ARID5B, ASAP3, ASGR1, ASIC1, ATP1A3, ATP1B2, ATP2A3, ATP8B1, AXIN2, AZIN2, BACH2, BAIAP3, BAMBI, BBC3, BCAN, BCHE, BEAN1, BEST4, BIK, BLACAT1, BMP6, BTN3A2, C13orf46, C15orf62, C16orf86, C17orf114, C1QL1, C1QL4, C1orf21, C2CD4C, C7orf57, CA10, CABYR, CACNA1G, CACNG7, CAMKV, CAPN12, CBLN2, CCDC136, CCDC28A, CCDC85B, CCM2L, CD14, CD163L1, CDC42EP2, CDH18, CDK18, CDKN1C, CFAP46, CFAP47, CFH, CFHR1, CHRD, CHRM4, CHRNB4, CHST7, CILP2, CITED4, CKB, CKLF, CLDN16, CLIP2, CLMB, CMTM3, CNFN, COL21A1, COL9A2, COMP, CORO6, COX6B2, CPED1, CRELD1, CRIP3, CRISPLD2, CSPG4, CTNNBIP1, DACT3, DBP, DDAH2, DDIT4L, DDN, DEGS2, DHCR7, DLGAP3, DLL1, DNAH7, DNAI1, DNPH1, DPF3, DRC10, DTNA, DUSP5, DYSF, EBI3, EEIG2, EFHD1, EFR3B, EGR2, EHD1, ELFN1, ELOVL3, EML2, ENTPD8, EPHB2, EPHB3, EPHB6, EPPK1, ERCC1, ERFE, ERO1B, ERVV-1, ERVV-2, ETFBKMT, ETV1, ETV4, EXOC3L4, FAM117A, FAM131B, FAM131C, FAM43A, FBXO6, FCHO1, FDFT1, FEZ1, FMN1, FNDC11, FOXA1, FOXO1, FOXO4, FRMD5, FST, FXYD1, FZD2, FZD4, FZD7, GAD1, GALM, GAREM2, GATA3, GATA6, GCHFR, GDF15, GFI1, GIPR, GLI1, GLRX, GLS2, GMNC, GPC5, GPM6A, GPR153, GPR3, GPR68, GRIA4, GRIN2D, GRIN3B, H1-2, HAPLN3, HBEGF, HDAC5, HES7, HID1, HLA-DMB, HLA-F, HMGA1, HMGN5, HOXC13, HOXC5, HPCAL1, HSD11B2, HSD17B14, HTR1D, HTR7, ICAM1, ICAM5, IFI27L2, IFIT1, IFNAR2-IL10RB, IGFN1, IL11, IL12A, IL13RA2, IL17RD, IL31RA, IL6R, IMPA2, INSM2, IRAK2, ISYNA1, ITGA2B, ITGA7, ITGB3, ITM2A, ITPKA, JAK3, KALRN, KANK3, KBTBD11, KCNB1, KCND2, KCNH3, KCNJ11, KCNN1, KCNQ4, KIF17, KIF21B, KLF2, KLF9, KNDC1, KREMEN2, KYAT1, LAMB1, LARGE2, LAT2, LDHD, LIPH, LMTK1, LOC102725191, LOC728392, LOXL4, LPIN1, LRIG1, LRRC4B, LTB, LTBP1, LTBP2, LUM, LYNX1, LYPD3, MACF1, MAN1C1, MAP1LC3A, MARCHF4, MATN3, MCF2L, MED30, MERTK, METTL27, MFSD2A, MGAT4A, MMP15, MMP17, MN1, MORN3, MPP7, MSMO1, MTMR8, MUC3A, MYCL, MYEOV, MYO15A, MYO1F, MYT1, N4BP2L1, NAPRT, NDRG2, NES, NFKBIE, NGFR, NIPSNAP1, NKD1, NKD2, NME1-NME2, NME3, NOD2, NOL4L, NOS3, NOVA2, NPAS1, NPAS2, NPHS1, NPR3, NRG2, NRGN, NUAK2, NXPH3, NYNRIN, ODAD1, OGDHL, OLFM2, OPRL1, OTUD7A, PADI3, PAIP2B, PALM3, PAQR8, PBX1, PBXIP1, PCDH17, PCDH18, PCDH19, PCDHGA10, PCDHGA9, PCDHGB7, PCDHGC3, PCDHGC4, PCSK5, PDE2A, PDE4A, PDE9A, PDGFRB, PDGFRL, PELI2, PGF, PHOSPHO1, PIP5KL1, PLAT, PLAU, PLCD1, PLEKHA7, PLEKHF1, PLEKHH2, PLIN5, PLPPR3, PLTP, PNPLA3, POC1B-GALNT4, POU2F2, PPARGC1A, PPM1J, PPM1N, PPP1R16B, PRDM8, PRKAR2B, PRKCG, PROCR, PRPH, PRSS12, PRTN3, PSD2, PSG9, PSMB9, PTGER1, PTP4A3, PTPN14, PTPRN2, PTX3, PXDN, QPCTL, QPRT, RAB26, RAB37, RAD21L1, RAET1G, RASA3, RASA4B, RASD2, RASGRP2, RASL11A, RASSF2, RBM24, RBP7, RCOR2, REEP2, REEP6, RET, RHBDL1, RHOB, RIBC1, RIGI, RMI2, RND1, RND2, ROPN1L, RRAS, RRAS2, RTBDN, RUNX2, S1PR2, S1PR3, SATB1, SCARF2, SCN5A, SCRN2, SEC16B, SEMA3F, SEMA4G, SEMA6B, SEPTIN4, SERHL2, SESN3, SH2B3, SH2D3C, SH3GL3, SH3TC1, SHF, SHISA4, SIGLEC15, SLAIN1, SLC16A14, SLC17A7, SLC25A27, SLC27A1, SLC2A4, SLC30A3, SLC33A2, SLC43A1, SLC4A11, SLC50A1, SLC8A2, SLITRK3, SMC1B, SMIM1, SMIM10L2A, SMIM10L2B, SMIM24, SNAI3, SOCS1, SOX18, SPEG, SPRED3, SPRY4, SPTB, SPTBN4, SRRM3, SSH1, ST3GAL5, STARD8, STAT4, STON1, SULT2B1, SUSD3, SYP, SYT11, SYT17, TAFA3, TAS2R31, TBKBP1, TCEA3, TCF7, TEAD3, TENT5B, TENT5C, TESK2, TGFB3, TGM4, THEMIS2, TIGD3, TINAG, TIPE1, TJP3, TLR2, TM7SF2, TMC8, TMCC3, TMEM120A, TMEM151B, TMEM229B, TMEM256, TMEM42, TMEM52, TMEM74B, TMSB15A, TMT1B, TNF, TNFAIP2, TNFRSF11A, TNNI3, TNXB, TOX2, TP53I11, TPPP, TRPV2, TTLL1, TUBB4A, USH1G, USP18, USP2, UST, VASH2, VASN, VEGFC, VGLL3, VPS37D, VSTM1, VWA5B2, WNT11, WNT2B, WNT7B, YPEL1, ZBED6, ZBTB8B, ZC3H6, ZCCHC24, ZDHHC11B, ZIK1, ZNF488, ZSWIM4
Column: 11658_2022_340_MOESM2_ESM.xlsx-Sheet1-Table_S1_Upregulated_genes_in_HA-VSMCs_transfected_with_HCMV-miR-US33-5p_mimics
Caption: miR-NC. A total of 1003 DEGs were identified, of which 401 were downregulated and 60**2**  Additional file 2: Table S1. Upregulated genes in HA-VSMCs transfected with HCMV-miR-US33-5p mimics

Genes (518): ABAT, ABCA1, ABCD2, ABCG4, ABLIM2, ACBD7, ACHE, ACSF2, ACTA2, ACTN3, ADAM11, ADAM19, ADAM8, ADAMTS6, ADAMTS7, ADCY5, ADGRA2, ADGRB2, ADGRB3, ADGRE1, ADRA2C, ADSS1, AGAP2, AIF1L, ALDH1L1, ALKBH7, AMN1, ANKRD20A1, ANKRD34A, AOX1, APOBEC3B, APOBEC3C, AQP3, ARAP3, ARG2, ARHGEF25, ARID5B, ASAP3, ASGR1, ASIC1, ATP1A3, ATP1B2, ATP2A3, ATP8B1, AXIN2, AZIN2, BACH2, BAIAP3, BAMBI, BBC3, BCAN, BCHE, BEAN1, BEST4, BIK, BLACAT1, BMP6, BTN3A2, C13orf46, C15orf62, C16orf86, C1QL1, C1QL4, C1orf21, C2CD4C, C7orf57, CA10, CABYR, CACNA1G, CACNG7, CAMKV, CAPN12, CBLN2, CCDC136, CCDC28A, CCDC85B, CCM2L, CD14, CD163L1, CDC42EP2, CDH18, CDK18, CDKN1C, CFAP46, CFAP47, CFH, CFHR1, CHRD, CHRM4, CHRNB4, CHST7, CILP2, CITED4, CKB, CKLF, CLDN16, CLIP2, CLMB, CMTM3, CNFN, COL21A1, COL9A2, COMP, CORO6, COX6B2, CPED1, CRELD1, CRIP3, CRISPLD2, CSPG4, CTNNBIP1, DACT3, DBP, DDAH2, DDIT4L, DDN, DEGS2, DHCR7, DLGAP3, DLL1, DNAH7, DNAI1, DNPH1, DPF3, DRC10, DTNA, DUSP5, DYSF, EBI3, EEIG2, EFHD1, EFR3B, EGR2, EHD1, ELFN1, ELOVL3, EML2, ENTPD8, EPHB2, EPHB3, EPHB6, EPPK1, ERCC1, ERFE, ERO1B, ERVV-1, ERVV-2, ETFBKMT, ETV1, ETV4, EXOC3L4, FAM117A, FAM131B, FAM131C, FAM43A, FBXO6, FCHO1, FDFT1, FEZ1, FMN1, FNDC11, FOXA1, FOXO1, FOXO4, FRMD5, FST, FXYD1, FZD2, FZD4, FZD7, GAD1, GALM, GAREM2, GATA3, GATA6, GCHFR, GDF15, GFI1, GIPR, GLI1, GLRX, GLS2, GMNC, GPC5, GPM6A, GPR153, GPR3, GPR68, GRIA4, GRIN2D, GRIN3B, H1-2, HAPLN3, HBEGF, HDAC5, HES7, HID1, HLA-DMB, HLA-F, HMGA1, HMGN5, HOXC13, HOXC5, HPCAL1, HSD11B2, HSD17B14, HTR1D, HTR7, ICAM1, ICAM5, IFI27L2, IFIT1, IGFN1, IL11, IL12A, IL13RA2, IL17RD, IL31RA, IL6R, IMPA2, INSM2, IRAK2, ISYNA1, ITGA2B, ITGA7, ITGB3, ITM2A, ITPKA, JAK3, KALRN, KANK3, KBTBD11, KCNB1, KCND2, KCNH3, KCNJ11, KCNN1, KCNQ4, KIF17, KIF21B, KLF2, KLF9, KNDC1, KREMEN2, KYAT1, LAMB1, LARGE2, LAT2, LDHD, LIPH, LMTK1, LOXL4, LPIN1, LRIG1, LRRC4B, LTB, LTBP1, LTBP2, LUM, LYNX1, LYPD3, MACF1, MAN1C1, MAP1LC3A, MATN3, MCF2L, MED30, MERTK, METTL27, MFSD2A, MGAT4A, MMP15, MMP17, MN1, MORN3, MPP7, MSMO1, MTMR8, MUC3A, MYCL, MYEOV, MYO15A, MYO18A, MYO1F, MYT1, N4BP2L1, NAPRT, NDRG2, NES, NFKBIE, NGFR, NIPSNAP1, NKD1, NKD2, NME1-NME2, NME3, NOD2, NOL4L, NOS3, NOVA2, NPAS1, NPAS2, NPHS1, NPR3, NRG2, NRGN, NUAK2, NXPH3, NYNRIN, ODAD1, OGDHL, OLFM2, OPRL1, OTUD7A, PADI3, PAIP2B, PALM3, PAQR8, PBX1, PBXIP1, PCDH17, PCDH18, PCDH19, PCDHGA10, PCDHGA9, PCDHGB7, PCDHGC3, PCDHGC4, PCSK5, PDE2A, PDE9A, PDGFRB, PDGFRL, PELI2, PGF, PHOSPHO1, PIP5KL1, PLAT, PLAU, PLCD1, PLEKHA7, PLEKHF1, PLEKHH2, PLIN5, PLPPR3, PLTP, PNPLA3, POC1B-GALNT4, POU2F2, PPARGC1A, PPM1J, PPM1N, PPP1R16B, PRDM8, PRKAR2B, PRKCG, PROCR, PRPH, PRSS12, PRTN3, PSD2, PSG9, PSMB9, PTGER1, PTP4A3, PTPN14, PTPRN2, PTX3, PXDN, QPCTL, QPRT, RAB26, RAB37, RAD21L1, RAET1G, RASA3, RASA4B, RASD2, RASGRP2, RASL11A, RASSF2, RBM24, RBP7, RCOR2, REEP2, REEP6, RET, RHBDL1, RHOB, RIBC1, RIGI, RMI2, RND1, RND2, ROPN1L, RRAS, RRAS2, RTBDN, RUNX2, S1PR2, S1PR3, SATB1, SCARF2, SCN5A, SCRN2, SEC16B, SEMA3F, SEMA4G, SEMA6B, SERHL2, SESN3, SH2B3, SH2D3C, SH3GL3, SH3TC1, SHF, SHISA4, SIGLEC15, SLAIN1, SLC16A14, SLC17A7, SLC25A27, SLC27A1, SLC2A4, SLC30A3, SLC33A2, SLC43A1, SLC4A11, SLC50A1, SLC8A2, SLITRK3, SMC1B, SMIM1, SMIM10L2A, SMIM10L2B, SMIM24, SNAI3, SOCS1, SOX18, SPEG, SPRED3, SPRY4, SPTB, SPTBN4, SRRM3, SSH1, ST3GAL5, STARD8, STAT4, STON1, SULT2B1, SUSD3, SYP, SYT11, SYT17, TAFA3, TAS2R31, TBKBP1, TCEA3, TCF7, TEAD3, TENT5B, TENT5C, TESK2, TGFB3, TGM4, THEMIS2, TIGD3, TINAG, TIPE1, TJP3, TLR2, TM7SF2, TMC8, TMCC3, TMEM120A, TMEM151B, TMEM229B, TMEM256, TMEM42, TMEM52, TMEM74B, TMSB15A, TMT1B, TNF, TNFAIP2, TNFRSF11A, TNNI3, TNXB, TOX2, TP53I11, TPPP, TRPV2, TTLL1, TUBB4A, USH1G, USP18, USP2, UST, VASH2, VASN, VEGFC, VGLL3, VPS37D, VSTM1, VWA5B2, WNT11, WNT2B, WNT7B, YPEL1, ZBED6, ZBTB8B, ZC3H6, ZCCHC24, ZDHHC11B, ZIK1, ZNF488, ZSWIM4
Column: 11658_2022_340_MOESM2_ESM.xlsx-Sheet1-Unnamed_1
Caption: miR-NC. A total of 1003 DEGs were identified, of which 401 were downregulated and 60**2**  Additional file 2: Table S1. Upregulated genes in HA-VSMCs transfected with HCMV-miR-US33-5p mimics

Genes (260): ABCA12, ABHD12B, ADAM28, ADGRF4, ADM, AK4, AKR1C3, AKR7L, ALDH1L2, ALDOA, ALDOC, ALPK2, AMY2B, ANGPTL4, ANKRD37, ANXA8, ANXA8L1, AP1S3, APOL1, APOL2, AREG, ARHGEF37, ARRDC3, ATAD3B, ATF7-NPFF, ATP1B1, B3GALT5, B4GALT4, BCAT1, BCL2L2-PABPN1, BEGAIN, BNIP3, BNIP3L, BPNT1, BRINP1, BTC, C1QTNF3, C1S, C3orf62, C6orf132, CA3, CA9, CACNA1D, CALML4, CAMK2N1, CATSPERH, CAV1, CAVIN4, CCL28, CCN3, CCN5, CCNE2, CCSER1, CD226, CDH16, CEACAM19, CENPS-CORT, CFAP251, CFAP44, CFAP70, CFAP96, CFB, CHI3L1, CHI3L2, CHST3, CNTF, COL17A1, COMMD3-BMI1, COXFA4L2, CP, CPA4, CPEB2, CSF3R, CXCR4, CYP24A1, CYP26A1, CYTIP, DCHS1, DDIT4, DDR2, DEPP1, DERPC, DHRS2, DKK1, DLX2, DMC1, DNER, DOK3, DRC8, DRP2, E2F8, EDN1, EMID1, ENO2, EPAS1, EPCAM, EPHA3, ESR2, F3, FAM111B, FAM78B, FBXW2, FGF11, FOXD4L5, GABBR2, GAL, GAL3ST1, GARIN1A, GBE1, GCNT3, GNG13, GOLGA8A, GPI, GPR146, GTF2IRD2B, HK2, HKDC1, HOXB9, HSPE1-MOB4, ID1, ID2, ID3, ID4, IER5L, IFITM10, IGFBP1, IGFBP3, IGFBP4, INSYN2B, ISM1, ITGB6, ITGBL1, KCNK2, KCTD11, KIAA0319, KLF17, KLHDC7A, KRT16, KRT17, LANCL2, LCN2, LDHA, LOC112694756, MACROD2, MAGOHB, MCTS2, MFSD12, MINAR1, MISP, MMP24, MMP7, MNMIP1, MUC1, MUC16, MYLK2, NAALADL2, NALCN, NDRG1, NEBL, NIPAL2, NPIPB9, NPTX1, NUPR1, OR1Q1, P2RY11, PDK1, PEX5L, PFKFB4, PGK1, PKP3, PLAC8L1, POFUT4, POU5F1, PPP1R3C, PRR22, PRR4, PSAT1, PSMC3, PSORS1C1, PTAFR, PTGS1, QRICH2, RAB19, RAP1GAP, RAPGEF4, RASSF6, RASSF7, RBM3, RCBTB2, REP15, RGS5, RNF144B, RNF6, RPS28, SCEL, SEC14L2, SEMA5A, SERPINA1, SERPINB8, SGK1, SGK2, SHANK2, SHISAL1, SLC10A5, SLC17A1, SLC1A4, SLC1A5, SLC22A3, SLC26A7, SLC28A3, SLC2A1, SLC2A3, SLC30A1, SLC3A2, SLC6A9, SLC7A11, SLC7A5, SLIT2, SLPI, SMAD6, SMAD9, SMIM11, SPOCK1, SPTAN1, SRM, STC2, STEAP3, STK33, STON2, STS, SYT8, SYTL5, TAGLN, TAX1BP3, TBC1D3F, TCN2, TEKTIP1, TFRC, TGFB1I1, THBS1, TLR3, TMC4, TNFSF10, TNNI2, TREX1, TRIB3, UBAP1L, UCP3, UGT2B7, VAV3, VEGFA, VEPH1, WWC3, ZBED2, ZCWPW1, ZDHHC14, ZNF114, ZNF165, ZNF578, ZNF888
Column: 11658_2022_340_MOESM3_ESM.xlsx-Sheet1-Table_S2_Downregulated_genes_in_HA-VSMCs_transfected_with_HCMV-miR-US33-5p_mimics
Caption: To investigate how transfection of HCMV-miR-US**3**  Additional file 3: Table S2. Downregulated genes in HA-VSMCs transfected with HCMV-miR-US33-5p mimics

Genes (259): ABCA12, ABHD12B, ADAM28, ADGRF4, ADM, AK4, AKR1C3, AKR7L, ALDH1L2, ALDOA, ALDOC, ALPK2, AMY2B, ANGPTL4, ANKRD37, ANXA8, ANXA8L1, AP1S3, APOL1, APOL2, AREG, ARHGEF37, ARRDC3, ATAD3B, ATF7, ATP1B1, B3GALT5, B4GALT4, BCAT1, BCL2L2-PABPN1, BEGAIN, BNIP3, BNIP3L, BPNT1, BRINP1, BTC, C1QTNF3, C1S, C3orf62, C6orf132, CA3, CA9, CACNA1D, CALML4, CAMK2N1, CATSPERH, CAV1, CAVIN4, CCL28, CCN3, CCN5, CCNE2, CCSER1, CD226, CDH16, CEACAM19, CENPS-CORT, CFAP251, CFAP44, CFAP70, CFAP96, CFB, CHI3L1, CHI3L2, CHST3, CNTF, COL17A1, COMMD3-BMI1, COXFA4L2, CP, CPA4, CPEB2, CSF3R, CXCR4, CYP24A1, CYP26A1, CYTIP, DCHS1, DDIT4, DDR2, DEPP1, DERPC, DHRS2, DKK1, DLX2, DMC1, DNER, DOK3, DRC8, DRP2, E2F8, EDN1, EMID1, ENO2, EPAS1, EPCAM, EPHA3, ESR2, F3, FAM111B, FAM78B, FBXW2, FGF11, FOXD4L5, GABBR2, GAL, GAL3ST1, GARIN1A, GBE1, GCNT3, GNG13, GOLGA8A, GPI, GPR146, GTF2IRD2B, HK2, HKDC1, HOXB9, HSPE1-MOB4, ID1, ID2, ID3, ID4, IER5L, IFITM10, IGFBP1, IGFBP3, IGFBP4, INSYN2B, ISM1, ITGB6, ITGBL1, KCNK2, KCTD11, KIAA0319, KLF17, KLHDC7A, KRT16, KRT17, LANCL2, LCN2, LDHA, MACROD2, MAGOHB, MCTS2, MFSD12, MINAR1, MISP, MMP24, MMP7, MNMIP1, MUC1, MUC16, MYLK2, NAALADL2, NALCN, NDRG1, NEBL, NIPAL2, NPIPB9, NPTX1, NUPR1, OR1Q1, P2RY11, PDK1, PEX5L, PFKFB4, PGK1, PKP3, PLAC8L1, POFUT4, POU5F1, PPP1R3C, PRR22, PRR4, PSAT1, PSMC3, PSORS1C1, PTAFR, PTGS1, QRICH2, RAB19, RAP1GAP, RAPGEF4, RASSF6, RASSF7, RBM3, RCBTB2, REP15, RGS5, RNF144B, RNF6, RPS28, SCEL, SEC14L2, SEMA5A, SERPINA1, SERPINB8, SGK1, SGK2, SHANK2, SHISAL1, SLC10A5, SLC17A1, SLC1A4, SLC1A5, SLC22A3, SLC26A7, SLC28A3, SLC2A1, SLC2A3, SLC30A1, SLC3A2, SLC6A9, SLC7A11, SLC7A5, SLIT2, SLPI, SMAD6, SMAD9, SMIM11, SPOCK1, SPTAN1, SRM, STC2, STEAP3, STK33, STON2, STS, SYT8, SYTL5, TAGLN, TAX1BP3, TBC1D3F, TCN2, TEKTIP1, TFRC, TGFB1I1, THBS1, TLR3, TMC4, TNFSF10, TNNI2, TREX1, TRIB3, UBAP1L, UCP3, UGT2B7, VAV3, VEGFA, VEPH1, WWC3, ZBED2, ZCWPW1, ZDHHC14, ZNF114, ZNF165, ZNF578, ZNF888
Column: 11658_2022_340_MOESM3_ESM.xlsx-Sheet1-Unnamed_1
Caption: To investigate how transfection of HCMV-miR-US**3**  Additional file 3: Table S2. Downregulated genes in HA-VSMCs transfected with HCMV-miR-US33-5p mimics

Paper: PMC9123696
